Paper: PMC8743279
Gene lists read by software from the paper's tables and supplementary files (Rummagene). Names were converted to human gene symbols, whatever the organism studied; row order is not kept.

Column: mmc1.docx-0-Gene_name
Genes (9): BPIFB1, C9, COTL1, FGB, FGG, HBA1, HBB, NAPRT, PRTN3

Column: mmc1.docx-1-Gene_names
Genes (54): ADAM10, AGT, AHSG, ALDH3A1, ANXA1, APOB, ATP6V1H, BIN2, C9, CDV3, CHL1, COTL1, CRNN, CSRP1, CXCL1, DAG1, DEFA3, DSG1, EML4, ETF1, FBLN1, FCGBP, FGB, FGG, GALNT7, H2AC14, HBA1, HBB, HEBP2, ICAM1, IDH2, IDS, IL16, LAMP2, MACROH2A1, MSLN, MYL12A, NCCRP1, NUCB1, ORM1, PACSIN2, PLEKHO2, PRR4, PRSS8, PRTN3, RAC1, RNH1, SCGB1A1, SERPINA1, SERPINA3, SERPINC1, TAGLN2, TP53I3, TXN

Column: mmc1.docx-2-Gene_name
Genes (282): A2M, ACTB, ACTR3, ADAM10, AGA, AGT, AHCY, AHSA1, AHSG, ALDH3A1, ALPL, ALYREF, ANG, ANXA1, ANXA3, ANXA7, AP1M1, AP2A1, APCS, APEX1, APOB, APOH, ARHGDIA, ARHGDIB, ARPC1B, ASAH1, ATP6V1H, AZU1, B2M, B3GNT3, BIN2, BKGD, BLVRB, BPIFA1, BPIFA2, BPIFB1, C4BPA, C5, C9, CA2, CAB39, CALR, CAMP, CANT1, CAP1, CAT, CCT7, CD74, CDH1, CDV3, CEACAM5, CFB, CFHR1, CFI, CFL1, CFP, CHI3L1, CHL1, CHMP4B, CHST6, CLCA1, CORO1A, CORO1C, CORO7, COTL1, CPPED1, CPVL, CRNN, CSRP1, CST2, CST4, CTBS, CTSC, CTSS, CXCL1, DAG1, DBNL, DCTN2, DDT, DDX17, DEFA3, DHX9, DNAH5, DNAJA4, DNASE2, DOCK2, DSG1, DUSP3, EFHD2, EML2, EML4, EPX, ESD, ETF1, FAH, FAM3B, FBLN1, FBP1, FCGBP, FGA, FGB, FGG, FRZB, FTH1, FUT6, GALNT12, GALNT6, GALNT7, GFUS, GGH, GMFG, GNA14, GNS, GOLM1, GOT1, GP2, GPRC5A, GSS, GSTO1, H1-5, H2AC14, H4C1, HBA1, HBB, HDGF, HEBP2, HEXB, HNRNPA3, HNRNPH1, HSPA5, ICAM1, IDH2, IDS, IL16, IPO5, ITIH4, KLK11, KRT18, KTN1, LAMP2, LASP1, LCN1, LCN2, LDHA, LDHB, LGMN, LMNA, LMNB1, LSP1, LTA4H, LY6D, LYPLA1, MACROH2A1, MAN2B1, MANBA, MARCKS, MMP8, MMP9, MNDA, MPO, MSLN, MSN, MSRA, MTHFD1, MUC2, MUC5AC, MYL12A, MYL6, MYOF, NAGA, NAMPT, NAPRT, NCALD, NCCRP1, NPC2, NUCB1, NUMA1, OLFM4, ORM1, OSCP1, OXSR1, PACSIN2, PAM, PCMT1, PDIA3, PEBP4, PEPD, PFDN2, PFKL, PFKP, PFN1, PGLYRP1, PIP, PKM, PLBD1, PLEKHO2, PLOD1, PLTP, PNP, PPIB, PPP1R7, PPP3CA, PRB1, PRCP, PRDX4, PRG2, PRKAR1A, PRKCD, PRKCSH, PRR4, PRSS8, PRTN3, PSMA2, PSMA4, PSMA6, PSMA7, PSMB8, PTPN6, PYCARD, RAB11B, RAC1, RAC2, RALY, RETN, RILPL2, RNASE2, RNASE3, RNASE4, RNH1, RPS4X, S100A12, S100A4, S100A9, SAMHD1, SCGB1A1, SCGB2A1, SCPEP1, SDCBP, SERBP1, SERPINA1, SERPINA3, SERPINA4, SERPINA5, SERPINB10, SERPINB2, SERPINC1, SERPINF1, SIAE, SIL1, SNRPD1, SPINK5, ST6GAL1, ST6GALNAC1, STAT1, STX7, SUMO2, TACSTD2, TAGLN2, TFF3, TKT, TMOD3, TNC, TP53I3, TPI1, TPM3, TSNAX, TXN, TXNRD1, TYMP, UBA1, UBA52, UQCRC2, VMO1, VPS28, VSTM2L, VTN, WDR1, XRCC5, YWHAB, YWHAG, ZG16B, ZYX
